Paper: PMC8215579
Gene lists read by software from the paper's tables and supplementary files (Rummagene). Names were converted to human gene symbols, whatever the organism studied; row order is not kept.

Column: Data_Sheet_2.xlsx-SC_vs_SF_padj_0_05-GeneName
Caption: different levels of TUNEL signal were quantified in ICM according to the IVP conditions (**Supplementary Table SR6**)  Click here for additional data file
Genes (641): AARS1 ABCB6 ABCC5 ACBD5 ACO2 ACSL3 ACVR2B ADAM22 ADCK2 ADD2 ADGRG2 ADRB1 AFTPH AGAP3 AGTRAP AHCYL2 AKAP12 AKTIP ALDOC ALG2 ALPL AMFR AMY2B ANO2 ANO3 ANO6 AP1M1 APBB1 APOM ARAP1 ARF5 ARFGAP1 ARHGAP17 ARHGAP18 ARL14EPL ARL8B ARPC4 ARSA ARV1 ASAH1 ATG4D ATG5 ATP1B3 ATP6AP2 ATP6V0B ATP6V1A AVIL AVPI1 B4GALNT1 BAIAP3 BAP1 BCL2L14 BDNF BICC1 BID BMPR1B BNIP2 BRD9 C1GALT1 CACNB2 CACTIN CALB1 CALCOCO1 CALM2 CAPZA1 CARS1 CASD1 CBR1 CBR3 CCDC102A CCDC137 CCDC22 CCDC68 CCDC86 CCDC93 CCL24 CCND3 CCNG1 CD164 CD200 CDC25A CDC37 CDC42 CDC42EP4 CDC45 CDCA5 CDH13 CDK9 CDX2 CENPI CEP290 CEPT1 CFTR CHAF1A CHAF1B CHMP7 CHRNA4 CHST12 CHTF8 CHTOP CIDEB CLCN4 CLDN6 CLK4 CLTC CMTM3 CMTR1 COL4A1 COLGALT1 COPG2 COPS8 COQ8A CORO2A CPE CPNE2 CPT2 CPXM2 CREB3L3 CRLF3 CRPPA CSNK1E CTBP2 CTDP1 CTPS1 CTSL CTSV CTSZ CXADR CYB5D2 CYBRD1 CYP1A1 CYP1B1 CYP51A1 CYSTM1 DAB2 DBN1 DCDC2 DDAH2 DDX23 DDX27 DDX42 DDX52 DEGS1 DENND1A DGCR2 DGKQ DHX37 DISP3 DNAJB9 DNAJC11 DNASE2 DNTTIP1 DONSON DOP1A DPAGT1 DPH1 DSTN DTWD2 DYNC2I2 DYNLT3 E2F4 EDN3 EEA1 EFHD2 EIF4B ELK4 ELMO2 ELP2 ELP4 ELP6 ENPP1 ENPP3 EPCAM ERLEC1 EXO5 EXOC1 FABP3 FAM117A FAM124A FAM174A FAM217A FAM234B FANCI FARP1 FASTKD4 FAT1 FBXL17 FBXL3 FBXO10 FBXO15 FBXO8 FEZ1 FGFR4 FHIP1A FILIP1L FNIP1 FOXR1 FSD1 FUCA1 FUCA2 FURIN FUS FXYD4 FYTTD1 GAB1 GABARAP GABPA GADD45A GALNT3 GAR1 GAREM2 GBX2 GCA GCH1 GCLM GCM1 GCNT1 GCSH GEMIN4 GFER GLB1 GLI3 GLUL GLYAT GM2A GML GNB5 GNGT2 GNPDA1 GNS GOLGA4 GPANK1 GPD2 GPR50 GPX4 GRIFIN GSN GSTA3 GSTM1 GTF3C5 GTPBP3 GTSE1 GUCA2A GUCY2C HADHB HBP1 HDGFL2 HECTD3 HERC6 HERPUD1 HGS HNF4A HNRNPAB HPS4 HSF2 HSF2BP HSPA2 HTT IDH2 IFIH1 IFT22 IFT43 IGFBP4 IL10RB IL18 IL1R2 IL6R ILF3 IMP4 IMPG2 INCENP IPO4 IST1 ITM2B JADE2 JAKMIP2 JARID2 JCAD KAT14 KCMF1 KDM4A KDM8 KIAA1191 KIAA1549L KIF26A KIF2C KLF12 KLHDC3 KLK8 KPNA6 KPTN KRI1 L3MBTL2 LAMB2 LAMP1 LAMP2 LAP3 LAPTM4A LEPROT LGALS3 LGALS3BP LGALSL LIG3 LITAF LMNA LMO1 LONP1 LRATD2 LRFN5 LRP2 LRRC46 LTB4R LYPD3 MAB21L3 MAD2L2 MAL2 MAOA MAP1A MAP2K2 MAP4K3 MAPKAPK2 MARCHF7 MARS1 MAT2A MATCAP1 MBOAT2 MCFD2 MCM2 MCM3 MCM4 MCM5 MCM6 MCM7 MCOLN2 MCUR1 MDH2 MDM2 MED13L MET METTL17 MFSD11 MFSD8 MIER2 MLXIPL MMP19 MOB4 MORC3 MRGPRX2 MRNIP MST1 MT-CO1 MT-ND5 MTA2 MTF1 MTHFS MTMR14 MVP MYB MYBBP1A MYBL2 MYH1 MYH14 MYL9 MYMX MYO1B N4BP1 N4BP2L2 NAGA NALF2 NAP1L4 NAT9 NAV2 NBN NCAM1 NCBP3 NCEH1 NCOA5 NCS1 NDE1 NDRG2 NDUFAF7 NEDD4L NID1 NNAT NOAZFP NOL10 NOL6 NOM1 NOS3 NPBWR1 NPC1 NPC1L1 NRG2 NT5C3A NUBP2 NUCB1 NUP214 NUP62 NXN NXNL2 OCA2 OLFM2 OLFML1 OSTF1 PAAF1 PABIR1 PAGE4 PAH PALD1 PAM PANK3 PAQR8 PARP3 PAWR PCF11 PCIF1 PCMT1 PCOLCE PDE1B PDLIM1 PDPN PDRG1 PDZD9 PERP PES1 PEX26 PFKFB2 PGAP6 PGGT1B PHGDH PICALM PIF1 PIGK PINK1 PIP5K1A PITPNM1 PKD2L1 PKIA PLA2G4A PLCB2 PLCG1 PLCL1 PLEKHF2 PLIN2 PLSCR4 PM20D1 PMM1 PODXL POLD1 POLR1H POMT2 PPP1R14D PPP1R8 PPP6R2 PPT1 PRCP PRKCD PRPF39 PRRC1 PRSS16 PRSS23 PSMD10 PSME4 PTK2 PTPRK PTTG1IP RAB11A RAB11FIP3 RAB29 RAB3C RAB3D RAD54L RARS2 RASGRF2 RAVER1 RBM14 RCC1 RCC1L RGS3 RHOV RIC3 RIDA RIOX1 RIT1 RNF13 RNF135 RNF169 RNF4 RORA RPS6KB1 RRAD RRAGC RREB1 RRP1 RRP1B RXRB S100A14 S100A2 S100B SAR1B SCARB1 SCP2 SDCBP SDCCAG8 SEC11C SEC16B SELENOI SELENOP SEPTIN2 SEPTIN4 SEPTIN7 SERPINH1 SF3A2 SFT2D3 SGPL1 SGSH SGSM2 SH3BGRL2 SH3BP5 SH3YL1 SHARPIN SHC3 SHTN1 SIMC1 SIPA1L1 SKP2 SLC15A1 SLC17A5 SLC25A30 SLC25A6 SLC29A2 SLC29A4 SLC30A9 SLC31A2 SLC33A1 SLC35B4 SLC35G1 SLC38A12 SLC38A6 SLC4A11 SLC4A7 SLC6A20 SLC7A9 SLCO3A1 SMIM13 SMO SMPDL3A SNX13 SPNS1 SPSB3 SPTBN1 SRGAP1 SRSF4 SSR1 ST3GAL3 STAMBPL1 STAR STAT3 STBD1 STK38L STX2 STX3 STYXL1 SURF6 SYPL1 TACC1 TACC3 TAF1C TAGLN2 TEX12 TGM2 THOP1 TIMELESS TIPE3 TM2D1 TMBIM6 TMED10 TMEM144 TMEM14C TMEM165 TMEM167A TMEM232 TMEM248 TMEM88 TMTC4 TP53I3 TP53INP1 TPCN2 TPD52 TRAFD1 TRAT1 TRIM28 TRMT2A TRPV2 TSKU TSPAN1 TSPAN12 TSPAN33 TSPAN6 TTC19 TTC27 TTC38 TTC5 TTLL12 TTYH2 TUBA8 TUBGCP2 UBE2O UBE2Q2 UEVLD UGCG UGGT2 VARS1 VPS26A VPS52 VSTM4 WDR17 WDR26 WDR3 WDR31 WDR77 WDSUB1 XAF1 XDH XRRA1 YPEL5 YWHAH YWHAQ ZBBX ZBED8L ZBTB48 ZDHHC13 ZFAND2A ZFYVE26 ZMAT5 ZMYM6 ZNF219 ZNF362 ZNF619 ZNRF2 ZSWIM7

Column: Data_Sheet_2.xlsx-SC_vs_SF_PGE2_padj_0_05-Gene_name
Caption: different levels of TUNEL signal were quantified in ICM according to the IVP conditions (**Supplementary Table SR6**)  Click here for additional data file
Genes (276): ABCC5 ACER3 ACTR10 ADCY7 ADRB1 AGAP3 AK6 AKAP17A ALG2 AMFR ANO6 APBA2 ARHGAP17 ARL14EPL ARL6IP5 ARL8B ATG3 ATG4D ATP5PB ATP6AP2 ATP6V0B ATP6V1A BCL2L14 BICC1 BLCAP BSG CACNB2 CACTIN CAMLG CAV1 CCDC102A CCDC18 CCDC22 CCNG1 CD200 CDC42 CDCA7 CDH13 CDK7 CFB CHAF1A CHIA CHRNA4 CHTF8 CIDEB CLDN6 CMTR1 COL4A1 CORO2A CPA4 CPE CRLF3 CSNK1E CTDP1 CTSO CTSV CYP1B1 DAPK2 DDAH2 DDX42 DERA DGCR2 DGKQ DHX9 DNMT1 DONSON DPAGT1 DPH1 DTWD2 DYNC2I2 EHD2 EIF2S1 EIF3H ELMO2 ELP4 EMC3 ENTREP1 EPHA2 ERC2 ERI1 EXO5 FAIM FAM117A FAM217A FARP1 FBXL18 FBXO10 FBXO11 FBXO8 FEZ1 FHIP1A FILIP1L FKBP1B FUCA1 FUS GADD45A GAREM2 GBX2 GLI3 GM2A GNPDA1 GPANK1 GRIFIN GSN GTF2H1 HAUS5 HDGFL2 HIRIP3 IFIH1 IGFBP4 ILF3 IMMP2L INCENP IPO9 ITM2B JADE2 JAKMIP2 JARID2 JPT2 KAT14 KCMF1 KDM4A KDM4C KDM8 KIAA1191 KLF12 KLHDC3 KLHL28 L3MBTL2 LAMB2 LRATD2 LRFN5 MAEL MAGI1 MAP3K4 MAPK8IP3 MCM2 MCM6 MIER2 MMP19 MOV10L1 MRGPRX2 MRPL42 MTA2 MTMR14 MYB MYBBP1A NAA20 NAV2 NCBP3 NCK2 NCS1 NDFIP1 NDUFAF7 NNAT NOAZFP NOM1 NPBWR1 NR2F6 NT5C3B NUDT21 NUP214 NUP62 ODF2 OLFM2 PANK3 PAQR8 PARP10 PCGF1 PCIF1 PCMT1 PDCD4 PDE1B PDZD9 PGGT1B PHGDH PHKA1 PIF1 PIP5K1A PKD2L1 PLCG1 PLCL1 PLEKHA2 PLSCR4 PM20D1 PODXL POLD1 POLR2K PPP1R8 PPT1 PRCP PRG4 PROSER2 RAB11FIP3 RAB29 RAB3D RAD54L RCC1 RER1 RETREG3 RHPN2 RIOX1 RNF135 RNF212B RNLS RPE RXRB SAR1B SCP2 SEC16B SELENOF SEPTIN2 SERPINH1 SGSM2 SHC3 SIMC1 SLC25A6 SLC35B3 SLC68A1 SLC7A9 SMO SNN SNX3 SRPRB SSR1 STBD1 STRADA STX3 SURF6 TACC3 TAGLN2 TEX12 TIMELESS TIMP2 TM2D1 TMCO1 TMED10 TMEM14C TMOD1 TMTC4 TOMM34 TPCN2 TRAT1 TRIM28 TRIM37 TRPV2 TSKU TSPAN12 TTC27 TTC38 TTLL12 TUBA8 TUBGCP2 UBE2O UBE2Q2 UBFD1 URB1 USF3 WDR3 WDR31 XAF1 XRRA1 YIPF4 ZAP70 ZBTB48 ZC3HAV1 ZCCHC9 ZFYVE19 ZMYM4 ZNF207 ZNF219 ZNF362 ZNF619 ZNF654 ZNHIT6 ZSWIM7

Column: Data_Sheet_2.xlsx-SF_vs_SF_PGE2_pval_0_05-Gene_name
Caption: different levels of TUNEL signal were quantified in ICM according to the IVP conditions (**Supplementary Table SR6**)  Click here for additional data file
Genes (753): AAMP AAR2 ABCA7 ABITRAM ABTB2 ACAD10 ACADL ACHE ACOT4 ADAM22 ADAM32 ADAMTS2 ADCY7 ADGB ADGRD1 ADGRG2 ADM AFAP1 AFG1L AGPAT2 AGPAT4 AIMP2 AK6 AKAP13 AKR1B1 ALKBH1 ALKBH8 ALOX15B AMOTL2 AMY2B ANKEF1 ANKRD1 ANKRD13B ANKRD34B ANKS4B ANP32E ANXA4 AP1M1 AP3B1 APMAP APPL2 ARF5 ARHGAP28 ARHGAP29 ARHGAP32 ARHGEF12 ARHGEF37 ARHGEF7 ARMC8 ARMCX1 ARMCX2 ARSL ARV1 ASCL2 ASNSD1 ASXL1 ATP5F1A ATP5F1B ATP5MC3 ATP5PB AVPI1 AXIN1 BAALC BAIAP3 BBS7 BCL7B BCS1L BDNF BEND7 BFSP1 BMP6 BMPR1B BORCS8 BPIFA1 BRWD1 BSG BTG4 BUB3 BUD23 BZW2 C2CD5 CA5B CACTIN CALB1 CAMLG CAPN8 CAPS CARHSP1 CASR CC2D2A CCDC138 CCDC86 CCDC88C CCDC93 CCL24 CCNE1 CCRL2 CCT3 CD109 CD163L1 CD38 CDCA3 CDCA5 CDK18 CDK9 CDKN1C CDX2 CENPT CEP135 CHAD CHCHD3 CHD9 CHMP4C CHP1 CHRAC1 CHRD CHRNB1 CHST12 CIST1 CKMT1A CLCN4 CLDN4 CLDN7 CLDN8 CLK3 CLNS1A CLPB CLTC CLYBL CMC4 CNNM1 CNTN2 COA6 COA7 COL15A1 COMT COQ2 COQ6 CORO1B COX6A1 CPA4 CPNE8 CPXM2 CRAT CRCP CREB3L3 CSNK2A2 CTF1 CTNNAL1 CTNS CTSL CTSZ CWF19L1 CXADR CYB561 CYB5A CYB5R5 CYC1 CYP3A5 CYP51A1 DAG1 DDB2 DDX56 DELE1 DENND1B DENND2A DHH DHRS7 DLGAP5 DLX4 DMKN DNAH10 DNAJB12 DNAJB9 DNASE1L3 DNER DOCK1 DOCK2 DOCK4 DOCK5 DRD5 DSE DUOXA2 DUSP6 DUSP8 DYNC1LI1 DYNC2I1 DZIP1 E2F4 EDN3 EFCAB7 EIF1 EIF2AK3 EIF3L EIF4E3 ELAVL1 ELK3 ELOVL5 EMC8 EMG1 ENDOG ENDOU ENPP1 ENPP3 ENTPD1 ENTREP2 EPHA2 EPHX4 ERFE ETV3 EVI5L EXOSC4 EXOSC8 FABP3 FADS1 FAM229B FAM89B FANCI FARSA FBXL20 FBXO11 FBXO22 FBXO25 FBXW12 FEN1 FHOD3 FILIP1L FLVCR1 FMO4 FNIP1 FOLR1 FPGT FSD1 FSIP2 FUCA2 FUOM FURIN FUT6 GAB1 GABRD GADD45G GALC GALR1 GALR2 GAS7 GCA GDAP2 GFAP GINS1 GLCCI1 GLRX5 GLYAT GML GNS GPBAR1 GPD2 GPI GPN2 GPR160 GPR50 GPR68 GPRIN1 GPRIN3 GRIN2D GSTA3 GTF3C5 GUCY2C H2BC11 H2BC21 H4C7 HAGH HAVCR2 HDAC1 HEBP2 HERC1 HERPUD1 HFM1 HK3 HKDC1 HOMEZ HORMAD2 HOXB2 HROB HSPA2 IDH3B IDNK IFITM3 IFT172 IFT25 IFT56 IGBP1 IL10RB IL27RA IL6ST IMPG2 INCA1 ING3 INTS11 INTS6L INTS9 IPO13 IPO5 IPPK IQUB IRAK4 IRX1 ITPRIPL2 KANK3 KCNF1 KHDRBS1 KHDRBS2 KIAA0408 KIF26A KIF2C KLHDC1 KPNA3 KRT20 L3HYPDH LAP3 LGALSL LIPT2 LITAF LMBRD1 LRG1 LRIG2 LRRC1 LRRC4 LRRC40 LRRC61 LSM14B LYPD1 MAB21L2 MAGT1 MAL2 MANSC1 MAP2K2 MAP2K5 MAP3K15 MAP4K3 MAPK15 MAPKAPK2 MARCHF7 MARCKS MATCAP1 MBOAT2 MCAT MDH1 MEST MET METRNL METTL27 METTL3 MFSD11 MGAM MGLL MINAR1 MINK1 MLXIPL MMS19 MOGAT2 MON2 MORC3 MOSPD2 MOV10L1 MRNIP MROH1 MROH8 MRPL18 MRPL2 MRPL37 MRPL44 MRPL46 MRPS21 MRTO4 MSANTD3 MSC MSRB1 MTBP MTCL2 MTERF1 MTF1 MTF2 MTFP1 MTHFD2 MTHFS MTMR10 MTX1 MVP MYBPC1 MYBPHL MYCL MYH7 MYL1 MYMX MYO1A MYO1B MYO1C MYOM1 NAA20 NALF2 NAPEPLD NAXE NCAM1 NCOA5 NCOA7 NDFIP1 NDUFA9 NDUFB8 NDUFS2 NDUFS7 NDUFV2 NFAM1 NFKB1 NFKBIE NIBAN3 NIPAL4 NKTR NLRP12 NLRP14 NLRP8 NOP16 NOX4 NPC1L1 NPHP4 NPR1 NPTX1 NPY1R NQO1 NRAP NRCAM NRIP3 NSMAF NSMF NUDT21 NUFIP1 NXF1 OCLN ODAD3 ODC1 OLFML1 ONECUT2 ORC6 P2RX2 P2RX5 PACS2 PAG1 PAGE4 PAH PAK5 PAM PAQR4 PARP3 PBXIP1 PC PCDH8 PCNT PCOLCE PDLIM1 PDPN PDZK1 PEA15 PGF PGRMC1 PHF5A PHKA1 PHLPP1 PI4K2B PIGH PIR PITPNM1 PKIA PLA2G4A PLCH1 PLEKHG2 PLEKHH1 PMS2 POF1B POLD3 POLR1B POLR1C POLR1F POLR3F POLR3K POLRMT PON2 PPFIBP1 PPIP5K1 PPM1H PPM1M PPP1R16A PPP2R1A PPP4R3B PPP6R2 PRCC PRDX2 PRIM1 PRKCQ PRSS23 PSD3 PSMB8 PSMG2 PTCD3 PTPRF PTPRJ PTPRK PTPRN2 PUF60 PUS10 PUSL1 QPRT QSOX1 QTRT1 RAB27A RAB27B RAB29 RAB30 RAB31 RAB3C RAB3IP RAD52 RAD54L RAD9A RAE1 RALBP1 RANBP3 RASD1 RASGRF2 RASSF9 RBL2 RBM27 RCC1L RCL1 RELB RENBP REV1 RGL3 RGS3 RHNO1 RHOD RIC3 RIPOR3 RIT1 RNF103 RNF125 RNF212B RNF217 RPE RPH3AL RPIA RPP14 RPS4Y1 RPS6KA5 RPUSD4 RRAD RRAGC RRAGD RRP36 RSRP1 RTKN2 RTN4IP1 SACK1F SACK1G SACS SAG SCARB1 SCD SCIN SDC1 SDC3 SDHC SDS SELENON SEPTIN10 SEPTIN7 SERPINB1 SETD1A SETD7 SFT2D1 SGPL1 SH3BGRL2 SH3BP5 SH3KBP1 SH3PXD2B SH3RF1 SH3YL1 SHISA2 SHTN1 SIK3 SKA3 SLC12A8 SLC13A4 SLC15A1 SLC17A5 SLC24A5 SLC25A3 SLC25A30 SLC25A4 SLC29A1 SLC29A2 SLC33A1 SLC35B1 SLC35F3 SLC35G1 SLC39A14 SLC3A2 SLC4A5 SLC51A SLC6A11 SLC6A20 SLC6A6 SLC8A3 SLC9A1 SLC9A6 SLCO3A1 SMARCB1 SMARCD3 SMIM13 SMIM24 SMPDL3A SNX13 SOD2 SPG11 SPMIP8 SPOCK1 SPP1 SRA1 SRD5A3 SSBP2 STAR STK38L STXBP3 SUSD1 SUSD6 SYCP2L SYNE1 SYNJ2 SYPL1 SYS1 SYT11 SYTL4 TAF6L TAMM41 TARS3 TBC1D2B TDRD12 TEAD4 TENT5B TEP1 TERT TEX2 TEX9 TGFB3 TGFBRAP1 THOC5 THOP1 THSD7B TIMM23 TIMM29 TIMM9 TKT TLL1 TLX1 TMC7 TMEM147 TMEM165 TMEM175 TMEM181 TMEM219 TMEM222 TMEM35A TMEM37 TMEM67 TMEM97 TMOD1 TNFRSF21 TOMM34 TP53BP1 TP53I3 TP53INP1 TPPP TRAM1 TRIM10 TRIM62 TRMO TRNT1 TSPAN1 TSPO TTC12 TTC5 TTC7A TTI1 TUBA4A TXN2 UBE2J2 UBE2N UBN2 UBR2 UBXN2B UCHL3 UMPS UNC13B UPF3A UPK1A UQCRC2 USB1 USP47 VCAN VDAC2 VILL VPS52 VSTM4 VWA8 WASHC5 WDFY2 WDR17 WDR77 WHRN WIPF2 WNT8A WWC1 WWC3 XDH XRCC3 YIPF4 YTHDC1 ZBBX ZBTB11 ZBTB21 ZBTB46 ZCCHC4 ZDHHC19 ZFAND2A ZFP36L1 ZFR2 ZFYVE9 ZHX1 ZKSCAN2 ZMAT5 ZMYND15 ZNF200 ZNF268 ZNF292 ZNF329 ZNF391 ZNF512 ZNF639 ZNF654 ZNF674 ZNF774 ZNF814 ZNRF2 ZPR1 ZSCAN25

Column: Data_Sheet_1.xlsx-dimension1_negatively-Gene_name
Caption: P-adjusted < 0.05 (Supplementary Tables SR2, SR3, and SR4, and lists of DEGs in **Supplementary Table SR5**)  Click here for additional data file
Genes (572): ABCC2 ABCC5 ABHD2 ACP3 ACSL3 ACSL4 ACSL6 ACSS1 ACTC1 ACY1 ADA ADAM10 ADGRG2 ADIPOR2 AGPAT3 AGPAT5 AGTRAP AIFM2 AKTIP ALDH6A1 ALDOC ALS2CL AMOT ANAPC1 ANKRD12 ANO2 ANO6 ANO9 ANTXR2 ANXA1 ANXA2 ANXA3 ANXA8L1 APPBP2 AQP11 ARHGAP18 ARHGEF16 ARHGEF6 ARL13A ARL8B ARRDC3 ARSA ARSB ASAH1 ASAP1 ASRGL1 ASS1 ATF7IP ATG5 ATL2 ATM ATP12A ATP13A3 ATP6AP1 ATP6AP2 ATP6V0A4 ATP6V0C ATP6V1A ATP6V1B2 ATP6V1G1 ATP8A1 ATP8B1 B3GNT3 B3GNT4 B4GALT1 B4GALT3 BACE1 BCO2 BDNF BIN2 BRPF3 BTAF1 BTG1 C1GALT1 C1GALT1C1 CAMK2D CAPG CASP9 CAST CCDC152 CCDC186 CCDC47 CCDC68 CCDC82 CCN1 CCN2 CCN3 CCND2 CCNG1 CCR7 CD36 CD46 CD63 CDC50A CDH1 CDH26 CDSN CDX2 CEMIP2 CENPI CEP128 CERT1 CFAP54 CHPT1 CITED2 CLCN5 CLDN1 CLDN10 CLDN23 CLDN6 CLDN7 CLEC4E CLIC4 CLIP1 CLK4 CLMP CLN3 CLN8 CLOCK CLTC CMBL CNOT6L CNTNAP1 COTL1 CPEB4 CRLF3 CRPPA CRYBG2 CRYL1 CSRP2 CTNS CTSA CTSH CTSL CTSV CTSZ CYP51A1 CYSTM1 DAB2 DAZL DCLRE1C DDB1 DDIAS DDIT3 DDX25 DEGS1 DELE1 DENND1A DHRS9 DIPK2A DLG1 DLX4 DNAJB9 DNASE2 DOCK4 DOT1L DPEP1 DPP4 DPP8 DPYSL3 DRAM1 DSC2 DUSP1 DYNC1LI2 DYRK3 EDEM1 EDEM2 EEA1 EFNA1 EIF4A2 ELF3 ELP4 ENOX2 ENPP1 EPS8L1 ERAP1 ERICH5 ERO1B EXO5 EXOG FABP5 FADS3 FAHD1 FAM234B FAS FAT1 FBF1 FCHSD2 FETUB FILIP1L FLT1 FLVCR2 FRMD6 FUCA1 FXYD4 GAB1 GABARAP GABRB3 GADD45A GALNT3 GAS6 GATA2 GATA3 GBA1 GBE1 GBGT1 GBP4 GCA GCNT1 GCNT3 GCNT4 GCSH GDE1 GDPD2 GIPC2 GLA GLB1 GLYAT GM2A GNMT GNPDA1 GNS GOLGA4 GPD2 GPR155 GPR157 GPRC5A GPX4 GRHL1 GRHL2 GRN GSR GSTA3 GXYLT2 H6PD HAS3 HAT1 HAUS3 HBEGF HCFC2 HDAC6 HEBP2 HELQ HERPUD1 HKDC1 HMGCR HMOX2 HSD17B11 HSD3B1 HSPA1L HTATIP2 ICAM1 IDI1 IER3IP1 IFI30 IL1RN IL2RB INPP4B INSIG1 IPMK IRF5 IRF7 ISOC1 ITFG1 ITM2B KBTBD7 KIAA0825 KIDINS220 KIFC3 KITLG KLF4 KNL1 KRT18 KRT8 KYAT1 LAP3 LARP4 LATS1 LCN2 LDHA LGALS1 LGALS3 LGALS3BP LIMK2 LIPH LITAF LMO1 LOXL4 LRATD2 LRP10 LRP2 LRRC2 LRRC66 LYPD3 MAEL MAGI3 MAL2 MAN2A2 MANBA MAP4K3 MAPK13 MAPKAPK2 MAPKBP1 MBD5 MCFD2 MCOLN1 MCOLN2 MDM2 MED23 MERTK MET METTL13 MFSD11 MGST1 MGST2 MIB1 MID1 MKLN1 MLH1 MMP12 MNMIP1 MOB3B MORC3 MPPE1 MPV17L2 MRGPRX2 MSH6 MSMO1 MSX2 MT-ATP6 MT-ATP8 MT-CO1 MT-CYB MT-ND1 MT-ND2 MT-ND4 MT-ND6 MTHFD2 MTHFD2L MUC1 MYL7 MYO1B MYO6 N4BP1 NAALAD2 NAGA NDFIP2 NEDD4 NEDD4L NEDD9 NEMP1 NEU1 NF2 NHERF1 NHSL1 NIPAL1 NIPAL3 NOS3 NPC1 NPTX1 NSDHL NSMAF NUB1 NUCB2 NUP214 NXT2 OPTN OSBPL11 OSGIN1 OSTF1 P2RX4 P2RY2 PADI2 PAGE4 PAPOLB PARD3B PATJ PCBD1 PCYOX1 PDGFA PDLIM4 PDPN PDXK PECAM1 PERP PGAP1 PGLYRP2 PGRMC1 PHLDA3 PICALM PIGM PIGN PIK3IP1 PKIB PKP2 PLA2G15 PLA2G4A PLA2R1 PLAU PLCE1 PLEKHM3 PLK2 PLLP PLPBP PLS1 PM20D1 PMEL PPIF PRPF39 PRSS22 PRSS23 PRSS8 PRUNE2 PSMD10 PSME4 PTGES PTGS2 PTPRK PTPRN PTTG1IP PXYLP1 RAB29 RAB31 RASGEF1A RCN2 RDH12 RESF1 RESP18 RETREG1 RHOV RIOK3 RIT1 RLIM RNF13 RNF139 ROBO1 ROCK1 RPS6KA6 RPTOR S100A14 S100A16 S100A2 S100A3 SACK1B SAMD8 SAR1B SAT1 SBF2 SCARB2 SCHIP1 SCP2 SEC11C SELENOP SERINC5 SERPINB5 SGMS2 SH3BGRL2 SH3TC1 SH3YL1 SHMT1 SIGIRR SLC10A1 SLC11A2 SLC12A6 SLC15A1 SLC16A7 SLC17A5 SLC19A2 SLC1A1 SLC22A5 SLC23A1 SLC28A3 SLC2A5 SLC30A1 SLC30A2 SLC31A1 SLC34A2 SLC35F5 SLC35F6 SLC35G1 SLC36A2 SLC38A6 SLC38A9 SLC41A1 SLC41A2 SLC7A4 SLCO2B1 SLK SMPDL3A SNX30 SOAT1 SSB ST6GAL1 ST6GALNAC4 STAR STK10 STK17A STK38L STOM STT3B STX12 STX7 STXBP6 SYCP2 SYNGR1 TACR1 TACSTD2 TAGLN2 TBCK TET1 TFRC TGFBR3 THEM4 TIGAR TIMP2 TKFC TLCD1 TMEM106C TMEM125 TMEM144 TMEM150B TMEM167A TMEM40 TMEM41B TMEM62 TMEM86A TMF1 TMTC3 TNFRSF12A TNFRSF1B TNIP1 TNKS2 TOM1L1 TP53I3 TPD52 TRAPPC13 TRIM2 TRIM64 TRIM7 TRPM7 TSPAN12 TSPAN33 TSPAN6 TSPAN7 TUFT1 TXNDC16 UBASH3B UBE2E1 UBE2Q2 UCP2 UGCG URGCP VCL WDR26 WDR47 WIPI1 WLS XKR8 XPNPEP3 YIPF6 YPEL5 ZDHHC13 ZFP90 ZGRF1 ZNF148 ZNF181 ZNF26 ZNF280A ZNF383 ZNF518B ZNF705A ZYX

Column: Data_Sheet_1.xlsx-dimension1_positively-Gene_name
Caption: P-adjusted < 0.05 (Supplementary Tables SR2, SR3, and SR4, and lists of DEGs in **Supplementary Table SR5**)  Click here for additional data file
Genes (489): ABAT ABLIM3 ACADS ACBD5 ACO2 ACSF2 ACSL5 ADAR AFAP1L1 AGTPBP1 AHCTF1 AHCYL2 AK3 AKAP12 ALAS1 ALDH18A1 ALDH9A1 ALPL ALS2 ANKRD11 ANKRD28 ANPEP AP1G2 AP5Z1 APBB1 APOA1 APOE AQP8 ARAP1 ARF5 ARHGEF4 ARPC4 ARPIN ATAD2B ATP13A4 ATP6V1C2 AVIL B4GALNT1 B4GALNT2 BAP1 BAZ2B BCAN BCL2L14 BCL3 BCOR BDH1 BEX2 BPIFB1 BTBD17 C3 C8A CACHD1 CAD CALCOCO2 CARD19 CBR3 CBS CCDC158 CCDC22 CCL24 CCND3 CD247 CD74 CD8B CDA CDC25A CDC25B CDCA7 CDH17 CDH2 CFAP90 CFTR CHAF1A CHMP7 CHST10 CHTF18 CHTF8 CIDEB CIRBP CKB CLCN2 CLPX CLTB CLU CMTR1 CNDP2 COL18A1 COL4A1 COLGALT1 CORO2A COX6B1 CPPED1 CPSF4 CRABP1 CSRNP1 CSTB CTDP1 CTHRC1 CTPS1 CYP1A1 CYP1B1 CYP27A1 DBNDD2 DCAF1 DDX27 DDX42 DGCR2 DHX34 DHX37 DHX38 DHX9 DOP1A DPH1 DPYS DTYMK DYNC2I2 E2F8 ECE1 ECI2 EDN3 EDNRB EEF2KMT ELMO2 ELMOD1 ENO1 EPHA4 EPHX3 ESAM ETV5 EXPH5 F2RL1 FABP3 FAM117A FAM217A FARP1 FASTKD4 FBLN1 FBLN2 FBXL4 FCGR2B FEZ1 FGFR2 FGFR4 FGR FHIP1A FKBP5 FLNC FN1 FOXH1 FUS FXYD6 GARNL3 GCM1 GEMIN4 GFER GFPT2 GINS2 GJA1 GJC1 GLG1 GLUL GOT1 GPAT3 GPAT4 GPCPD1 GRAMD1A GRP GSN GTPBP3 GUCA2A HAUS4 HDGFL2 HDGFL3 HEATR1 HECW2 HGS HK1 HLTF HMGB2 HNF4A HNRNPA0 HPS1 HSH2D HSPA2 HSPB1 HSPH1 IDH2 IFIH1 IFITM3 IFT81 IGFBP2 IGFBP3 IGFBP4 IKBKG IL6R INTS10 IQGAP3 IRAK3 IRF1 ITGA2 ITIH4 ITSN1 JADE2 JAK3 JAKMIP2 JARID2 KDM2B KIF15 KLB KLK10 KLK7 KRT7 L3MBTL2 LAMB2 LAPTM4B LARS2 LCP1 LDLRAD3 LGALS4 LGALS9 LIG1 LLGL2 LMCD1 LMNA LONP1 LSM7 LYPD6B MAP1A MAP1B MAP3K6 MAT2A MCM2 MCM3 MCM5 MCM7 MCUB MDK METTL1 MFHAS1 MFSD2A MIER2 MKI67 MLH3 MMP2 MOV10 MRPS26 MTA2 MTTP MXRA5 MYBBP1A MYBL2 MYH1 MYH10 MYH6 MYL9 MYO19 NCOA3 NDRG2 NID1 NID2 NIN NLE1 NME4 NNAT NOL6 NOP2 NOSTRIN NPSR1 NRG2 NRP1 NRP2 NT5DC2 NUBP2 NUCB1 OCA2 ORC1 P2RX1 PACC1 PALD1 PALM2AKAP2 PAQR8 PARP1 PARP14 PARP8 PCDH9 PCK2 PCSK7 PDCD1 PDE1B PDE4DIP PDE9A PDGFRA PES1 PGAP6 PGD PHC1 PHGDH PHLDB1 PHLDB2 PIEZO1 PIGO PIM3 PINK1 PITPNM2 PLCG1 PLIN2 PLXNB2 PMM1 PNMA2 POLD1 POMT2 POU5F1 PPIC PPM1D PPP1R14A PPP1R15A PPP1R16B PRAP1 PRDM14 PRPF6 PRPS1 PSME1 PSTPIP2 PTK7 PTMA PTPN18 PYCR2 RAB39B RABEP2 RAD54L RANBP1 RASA3 RASGEF1B RBM14 RBMXL2 RCC1 RCN1 RFWD3 RIPOR2 RNF135 RPL18A RPL26 RPL28 RPL32 RPL36AL RPL37A RPLP1 RPLP2 RPP40 RPS10 RPS12 RPS15 RPS16 RPS19 RPS21 RPS23 RRAD RSPO3 SALL4 SART3 SCAND1 SCAP SCARB1 SCEL SCIMP SCN8A SEC61B SEMA4F SEPTIN4 SERINC3 SERPINA5 SERPINH1 SETX SF3B5 SH3BP5L SH3GL1 SH3GL2 SH3GLB2 SIMC1 SIPA1L1 SIRT1 SKP2 SLC1A5 SLC20A1 SLC25A12 SLC25A13 SLC25A15 SLC25A35 SLC26A3 SLC27A4 SLC27A6 SLC2A1 SLC38A5 SLC44A1 SLC4A11 SLC6A19 SLC6A20 SLC7A9 SLC9A9 SLC9D1 SMARCA4 SMTNL2 SNCA SNRPD3 SORL1 SOX15 SPARC SPATS2L SPEN SPTB SPTBN1 SRC SRGN ST3GAL4 STAG2 STAMBPL1 STARD8 STAT3 STAT4 STBD1 STK38 STMN1 STOX1 STX3 STXBP5L SULT1A1 SUOX SURF6 SUSD3 SWT1 SYTL2 TACC2 TAPBPL TARS2 TBL3 TCOF1 TEDC2 TGM2 THOP1 THTPA TM6SF2 TMBIM1 TMC4 TMEFF2 TMEM243 TMEM98 TMSB10 TOMM40 TPCN1 TRIM28 TRIM36 TRIM38 TRIM4 TRMT2A TRPV2 TSKU TSPAN2 TTC38 TTLL12 TUBA1A TUBA8 TUBB4A TYRO3 UBA52 UBE3D UCK2 UGGT2 UNC5C UQCR10 USF3 USP5 VARS1 VARS2 VDAC1 VIM VPS51 VSTM4 WDR19 WDR6 WNT11 WWC2 ZAP70 ZFYVE19 ZKSCAN7 ZMYND8 ZNF296 ZNF473 ZNF792 ZSCAN2

Column: Data_Sheet_1.xlsx-dimension2_negatively-Gene_name
Caption: P-adjusted < 0.05 (Supplementary Tables SR2, SR3, and SR4, and lists of DEGs in **Supplementary Table SR5**)  Click here for additional data file
Genes (258): AARS2 ABCC10 ABLIM1 ACADL ACP6 ACTA1 ACTA2 ACTG2 ADGRA3 ADGRG1 ADGRV1 ADH6 AHNAK AJUBA AKAP13 ALAS2 ALDH1L2 ALDH4A1 AMPD2 AMPH ANKS6 AP1S2 ARHGAP28 ARHGAP29 ARHGEF12 ASCL2 ASPM ATG9A ATP2C2 ATP8A2 ATP8B4 ATXN7L1 B3GALT9 BCAM BDH2 BNC1 BRINP1 BRIP1 CA13 CA5B CARD10 CCDC141 CD24 CDCA7L CDH11 CDYL2 CEP120 CEP162 CERS3 CHST4 CLSTN2 CLSTN3 CNTRL COL15A1 CPLANE1 CPM CYP27C1 CYP2S1 DAPK1 DDHD2 DDX54 DEPDC5 DHX40 DIS3L DIS3L2 DSP DUSP10 DUSP5 EIF2AK3 ELMOD3 ENTPD1 EPB41L2 EPM2AIP1 ERAS EVI2B FADS2 FAM13B FBH1 FBLN7 FGF12 FLNA FMO5 FSTL1 GABRA5 GBA3 GCLC GNA14 GNG4 GPC3 GPC4 GPR15LG HAS2 HELLS HFM1 HMGCS1 HSPA6 HSPB8 IER3 IFT140 IL13RA1 IL1R1 IL36RN INTS1 ITGB7 ITPR3 JAM2 KANK1 KIAA0319L KRT20 L1CAM LAMA1 LMO7 LOXL3 LRIG3 LRRC41 LRRK1 MAN2B1 MANSC1 MARCKS MAST4 MCTP2 MFGE8 MGAM MICALL2 MME MOCOS MON2 MPHOSPH9 MTM1 MUC13 MUC20 MX1 MYBPC3 MYO3B MYO5C NENF NFKB1 NLN NLRP14 NODAL NPTXR NR5A2 NRBP2 NT5E OCIAD2 OGA OPLAH OSBPL6 OSGIN2 PDS5B PDZK1 PDZRN3 PFAS PGM2 PHKA2 PI4KA PJA1 PKHD1 PKHD1L1 PKLR PKP1 PLA2G7 PLAGL2 PLD2 PLEC PLEKHG6 PLEKHO2 PLK3 PLS3 PLXDC2 PODXL2 PPP1R14C PPP1R3C PRDM4 PRICKLE1 PRODH PRPH PRPS2 PTPN13 PTPRF PUS10 PXDN RAB3IL1 RAC2 RADX RANBP17 RARRES1 RGS20 RIF1 RIGI RNASE1 RRAGD S100A11 SACK1F SCIN SCUBE2 SELENBP1 SEMA4D SERPINB1 SERPING1 SETD7 SLC25A44 SLC26A2 SLC27A1 SLC27A2 SLC28A1 SLC2A10 SLC35G2 SLC38A2 SLC39A10 SLC39A2 SLC39A4 SLC4A2 SLC4A3 SLC9A6 SLCO2A1 SLCO4C1 SOSTDC1 SPP1 SSBP2 STEAP1 STK31 STMN2 SULF1 TAT TBCE TCAF2 TCIRG1 TKTL1 TMC7 TMEM63A TNFAIP6 TNFSF9 TPM2 TRAF3 TRIB3 TRIM13 TRIM25 TRPC4AP TSPEAR TTC39A TUBB6 UBA6 UBR3 UNC5B USP18 USP53 VDAC3 VWA1 ZBED8 ZNF292 ZNF382 ZNF404 ZNF484 ZNF596 ZNF644 ZNF75D ZNF789

Column: Data_Sheet_1.xlsx-dimension2_positively-Gene_name
Caption: P-adjusted < 0.05 (Supplementary Tables SR2, SR3, and SR4, and lists of DEGs in **Supplementary Table SR5**)  Click here for additional data file
Genes (73): A2M AK4 AMIGO2 AQP3 AQR ARHGAP15 ARHGEF3 ASTE1 C1R CAPN6 CAPRIN2 CDKN1C CHI3L2 CMYA5 CTSC CYP4F2 DAB1 DENND4A DHRS7 DNAH11 ENDOU ESYT3 FAM120C FBLIM1 FER GABRG1 GJB5 GMPR GPX1 GSTO1 H3-3A INA INO80D KIF14 KLHL13 KLK6 KRT5 LCK LTF MAP3K2 MAVS MGA MTR NECTIN4 OBI1 PCP4L1 PDCD11 POFUT1 PRKCQ RAB30 RGS22 RPL12 RSRP1 RUNDC1 SLC1A3 SLC7A5 SMARCA1 SPIC STARD3NL STEAP3 TDRD1 TEX11 TIAM2 TNN TP53BP1 TRIM32 TTC24 TTI1 UBR2 USP2 VAV2 VIRMA ZNF800

Column: Table_1.docx-0-gene_name
Caption: the Primer3Plus tool4. Primer sequences, product sizes and accession numbers are provided in the **Supplementary Table SMM1**  Click here for additional data file
Genes (5): DDIT3 DNMT1 GADD45A HERPUD1 MYBBP1A
